Gene lists read by software from the paper's tables and supplementary files (Rummagene). Names were converted to human gene symbols, whatever the organism studied; row order is not kept.

Genes (1790): A2ML1, A4GALT, A4GNT, AAK1, ABCA12, ABCB5, ABCB9, ABCC1, ABCC3, ABCC5, ABCC8, ABCD3, ABCG1, ABHD1, ABHD12B, ABHD6, ABI1, ABL2, ABRA, ABRAXAS1, ABTB2, ACAD10, ACADSB, ACTL6A, ACTMAP, ACTN1, ACVRL1, ADAM10, ADAM22, ADAM7, ADAMTS12, ADAMTS18, ADAMTS19, ADAMTS2, ADAMTS3, ADAMTSL3, ADAP1, ADARB2, ADCK1, ADD1, ADGRA1, ADGRL2, ADGRL3, ADGRV1, ADH4, ADNP2, ADORA2B, ADPRH, ADRB1, ADRB2, ADSS1, AEBP2, AFF4, AGAP1, AGBL2, AGBL4, AGK, AGO4, AGTPBP1, AHR, AHRR, AJUBA, AK2, AK8, AKAP13, AKAP9, AKR1B15, ALAS1, ALDH1A2, ALG3, AMBRA1, AMD1, AMN1, ANAPC16, ANAPC5, ANAPC7, ANKFY1, ANKLE2, ANKRD11, ANKRD26, ANKRD36C, ANKRD44, ANKRD62, ANO10, ANO7, ANXA1, ANXA10, AP1M1, AP3M1, AP4E1, AP5Z1, APBB1, APLF, APLP1, APOBEC2, APOBEC3H, APOF, APTX, AQR, ARB2A, ARFGEF2, ARHGAP10, ARHGAP15, ARHGAP20, ARHGAP21, ARHGAP24, ARHGAP32, ARHGAP35, ARHGAP39, ARHGAP42, ARHGAP5, ARHGEF10, ARHGEF10L, ARHGEF15, ARHGEF2, ARHGEF3, ARHGEF37, ARHGEF4, ARID3A, ARK2N, ARL3, ARL4AP5, ARL9, ARMC1, ARMC8, ARMH3, ARPC3, ARRDC1, ARRDC5, ARSA, ARSG, ASAH2, ASB13, ASB14, ASB5, ASGR2, ASPSCR1, ASXL3, ATAD2B, ATCAY, ATG4C, ATG5, ATOSA, ATP2A2, ATP5MC1, ATP6V0A1, ATP6V0A2, ATP9A, ATP9B, ATRN, ATXN2, ATXN3, ATXN7L1, AXDND1, B3GNT3, BACE1, BAIAP3, BARHL1, BAZ1A, BAZ2B, BBC3, BCAS3, BCHE, BCL2L14, BCLAF1P2, BDH1, BEND4, BHLHA9, BICD2, BICRA, BIN3, BPHL, BPTF, BRD3OS, BRI3, BRME1, BRSK2, BSPH1, BTC, BUD23, C10orf120, C10orf90, C12orf75, C15orf40, C17orf58, C19orf25, C1orf159, C2CD5, C2orf42, C3orf38, C4BPB, C5AR1, C8orf82, C9orf57, CA10, CACNA1A, CACNB2, CACNG2, CACNG4, CACNG7, CACUL1, CALML6, CALN1, CAMKMT, CAND2, CANT1, CAP1, CARM1, CASP8AP2, CASTOR2, CATSPER3, CATSPERD, CATSPERE, CATSPERG, CATSPERZ, CBLN2, CCAR1, CCBE1, CCDC117, CCDC146, CCDC188, CCDC30, CCDC57, CCDC6, CCDC62, CCNB1, CCNE1, CCNL2, CCNYL1, CCR3, CCR6, CCT3, CCZ1, CD163L1, CD226, CD28, CD4, CD5L, CDC23, CDC27, CDC42BPB, CDC42BPG, CDC42EP2, CDCA4, CDH1, CDH12, CDH19, CDH20, CDH4, CDH9, CDHR3, CDK11B, CDK19, CDK8, CDKL4, CDPF1, CDYL, CECR2, CELF5, CELSR1, CENPF, CEP112, CEP131, CEP192, CEP85, CERS4, CERS5, CFAP251, CFAP299, CFAP74, CFDP1, CFI, CFLAR, CHAF1B, CHFR, CHMP1A, CHMP7, CHODL, CHPT1, CHRM5, CHRNA4, CHRNA5, CHRNA6, CHST11, CHST12, CHST5, CIAO3, CIC, CIT, CLASP1, CLDN24, CLDN5, CLEC10A, CLEC2L, CLIC4, CLIC5, CLINT1, CLIP1, CLIP2, CLN8, CLPTM1, CLPTM1L, CLUH, CLUL1, CLYBL, CMC1, CMKLR1, CMKLR2, CMPK1, CMSS1, CNBD2, CNFN, CNNM1, CNTLN, CNTN1, CNTN3, CNTN6, CNTNAP2, COG4, COL22A1, COL25A1, COL28A1, COL4A4, COL5A2, COL6A1, COMMD9, COPG1, COPS3, COPS4, COPS7A, COQ8A, CORO1A, CORO7, COX19, COX20, COX6B1, COX7A1, CPA4, CPLANE1, CPNE7, CPNE8, CPS1, CRACD, CRACR2A, CRCP, CREB1, CREBRF, CREG1, CRIM1, CRLF3, CRTC1, CRX, CRYBG1, CRYZL1, CSMD1, CSMD3, CSNK1G1, CSRNP3, CSTF3, CTDP1, CTNNA1, CTNNA3, CTNNBIP1, CTNND1, CTSC, CTSF, CUX1, CWC25, CWC27, CXCL13, CYCS, CYFIP1, CYP11B2, CYP20A1, CYP2C9, CYP4F11, CYP4F12, CYP4F8, CYSLTR2, CYTH3, DAG1, DAP3, DAXX, DAZAP1, DCAF1, DCAF4L2, DCAF8, DCAKD, DCDC2C, DCP1B, DCTN5, DCUN1D1, DCUN1D4, DDB1, DDI2, DDX19B, DDX27, DDX4, DDX43, DDX50, DDX51, DDX60, DDX60L, DEFB119, DEFB126, DENND1A, DENND1B, DENND3, DENND6A, DEPTOR, DEUP1, DFFB, DHRS2, DHX30, DIP2B, DIP2C, DIS3L2, DISC1, DKK2, DLC1, DLG1, DLG2, DLGAP1, DLGAP2, DLGAP5, DMAC1, DMPK, DMRT1, DMRT2, DMRTA1, DMWD, DNAAF10, DNAAF3, DNAAF9, DNAH1, DNAH10, DNAH3, DNAJC11, DNAJC16, DNAJC5B, DNHD1, DNM2, DNMBP, DNMT1, DNTTIP1, DOCK7, DOP1B, DPH7, DPP10, DPP8, DPPA4, DPY19L4, DPYSL2, DPYSL4, DRC11, DRC12, DRG1, DSN1, DST, DTNA, DUSP11, DYNC2H1, DYNC2I1, DYSF, EAPP, EBNA1BP2, EDC3, EDDM13, EDNRA, EEA1, EEF2K, EEFSEC, EFTUD2, EGFL7, EGLN3, EHHADH, EHMT1, EIF2AK1, EIF2AK2, EIF2AK4, EIF3B, EIF3L, EIF4B, EIF4G3, EIPR1, ELMO1, ELMOD2, ELOA, EMB, EML4, ENDOG, ENG, ENPP6, ENTPD5, EP400, EPB41, EPG5, EPHA6, EPHA7, EPHX4, EPM2A, EPS15, EPS15L1, EPS8L1, EPS8L2, ERC1, ERCC1, ERCC3, ERG, ERICH6B, ERN1, ERVH48-1, ERVV-2, ESR1, ESRRG, ETFA, EXD1, EXD3, EXOSC1, EXOSC10, EXT2, EXTL2, EZH1, F11R, F2RL1, FAAP20, FAF2, FAM110C, FAM114A2, FAM13A, FAM178B, FAM185A, FAM193B, FAM216A, FAM227A, FAM228B, FAM53A, FANCC, FARP1, FASTKD1, FBL, FBLIM1, FBLN7, FBXL19, FBXL20, FBXO17, FBXO27, FBXO42, FBXW10B, FBXW11, FCGRT, FCHO1, FCHSD2, FCN1, FCSK, FECH, FER1L5, FER1L6, FERMT1, FERMT2, FERMT3, FERRY3, FFAR2, FGD3, FGF4, FGFR2, FGFR4, FGGY, FIBIN, FICD, FIGN, FIS1, FKBP8, FLT1, FMC1, FMC1-LUC7L2, FMN2, FMNL3, FN1, FNBP1, FNDC10, FOXK2, FOXP1, FOXQ1, FPGS, FRAS1, FREM1, FRMD6, FRS2, FSIP1, FSIP2, FSTL3, FTMT, FUCA1, FXR1, FYN, FYTTD1, FZD1, G3BP2, GAB4, GABARAPL1, GABRB2, GABRG3, GALK2, GALNT13, GALNT9, GALNTL6, GALR1, GALT, GART, GAS2, GAS2L3, GAS7, GATAD2B, GBF1, GCC1, GCLC, GDI2, GET1, GFPT2, GGCT, GIPR, GIT2, GLB1L3, GLE1, GLI3, GLMP, GLOD4, GLYATL3, GMCL1, GMPS, GNAT1, GNB1, GNE, GNGT1, GOLGA8K, GOLM1, GON4L, GP1BA, GPAA1, GPC1, GPC5, GPIHBP1, GPR161, GPR4, GPR84, GPT2, GRAMD1B, GREB1L, GRIA1, GRID2, GRID2IP, GRIK2, GRIK4, GRIN1, GRM5, GSAP, GSTP1, GTF2H1, GTF3C2, GTPBP2, GTPBP4, GZMM, H2BC12L, H2BC9, H3-3A, HACD1, HAUS1, HCFC2, HCN1, HCRTR2, HDAC1, HDAC5, HEATR4, HECTD4, HFM1, HGSNAT, HIP1R, HIRA, HJV, HK1, HK2, HLA-B, HLA-DRA, HM13, HMCN2, HMGA1, HMGA2, HMGCLL1, HNRNPR, HOOK3, HROB, HSPA12A, HUS1B, HYCC1, HYDIN, IBA57, ICAM1, IDE, IDI1, IFNGR2, IFT46, IFT81, IGF1, IGLON5, IGSF11, IL10, IL12RB2, IMMT, INA, INPP5A, INPP5D, INSL3, INSL5, INSR, INTS4, IP6K2, IPO7, IQGAP1, IRGQ, IST1, ITGA3, ITGAE, ITGAL, ITGAM, ITGB4, ITGB5, ITGB6, ITIH5, ITLN2, ITSN2, IZUMO1R, JAM3, JCHAIN, JMJD1C, JOSD2, JPH1, KAT2B, KCMF1, KCND2, KCNE1, KCNH1, KCNH2, KCNH5, KCNH8, KCNN1, KCNN2, KCNN3, KCNQ2, KCTD16, KCTD7, KDM3B, KEAP1, KHDC4, KHDRBS1, KHDRBS2, KIAA0513, KIAA1191, KIAA1217, KIAA1549, KIAA1671, KIF13A, KIF1A, KIF26B, KIF27, KIF5A, KIF9, KLC4, KLF9, KLHDC4, KLHL27, KLHL28, KLK7, KLKB1, KLRD1, KMT2E, KMT5B, KPNA2, KPNA3, KPNA5, KRTAP5-7, KYAT1, LARS1, LATS1, LCE5A, LCK, LCP1, LDB2, LDLRAD2, LEF1, LEFTY1, LHX2, LIAT1, LIMA1, LIN28A, LINGO1, LIPE, LIPI, LIPT1, LLGL2, LMAN2L, LMLN, LMNTD1, LOC102723475, LPAR5, LRCH1, LRCH3, LRP1B, LRP3, LRP6, LRRC10, LRRC23, LRRC25, LRRC56, LRRC9, LRRFIP1, LRTM2, LSMEM2, LTBP1, LUC7L, LY6L, LYG2, LYPD6, LYPD6B, LYPD8, LYZL1, LZIC, MACF1, MACROD2, MAD1L1, MADCAM1, MADD, MAEA, MAFF, MAGEF1, MAGEL2, MAGI3, MALRD1, MAMDC2, MAML1, MAML2, MAP1LC3A, MAP1LC3BP1, MAP2, MAP3K20, MAP4K1, MAP4K5, MAPK1, MAPK1IP1L, MAPKAP1, MARK3, MATN1, MATN2, MAU2, MB, MBOAT1, MCF2L, MCL1, MCOLN2, MCUB, MDFIC, ME3, MED20, MED29, MEF2D, MEI4, MEIKIN, MELK, MEMO1, METTL15, METTL16, METTL2A, METTL8, MFN2, MFSD6, MFSD6L, MFSD8, MGAT4C, MIA2, MINDY3, MINK1, MIOX, MLXIP, MOB3A, MOB3B, MOGAT3, MOK, MORC3, MORN3, MORN4, MOXD1, MPDZ, MPHOSPH9, MPO, MPRIP, MROH1, MROH8, MRPL16, MRPL33, MRPL45, MRPL48, MRPL51, MRPS18A, MRPS22, MRPS33, MRPS5, MS4A3, MSH5, MSR1, MSRA, MSTO1, MTDH, MTMR11, MTO1, MTSS1, MTUS1, MTUS2, MUC16, MUL1, MVB12A, MVB12B, MYH11, MYH14, MYH15, MYL2, MYO10, MYO1F, MYO6, MYOM2, MYORG, MYT1L, N4BP2, NAA11, NAA30, NACA, NAGS, NAIP, NALCN, NAP1L5, NAV1, NBPF19, NBPF4, NCALD, NCBP3, NCEH1, NCLN, NCOR1, NDEL1, NDRG3, NDUFAF2, NDUFB7, NDUFC2, NEDD4L, NEK1, NEK10, NEK4, NEK8, NEMF, NEMP1, NEURL3, NEXN, NFS1, NGDN, NHEJ1, NHSL3, NIBAN3, NID1, NIPA1, NIPBL, NKAIN1, NKAIN2, NLRP3, NLRP8, NOLC1, NOP53, NOP58, NOSIP, NPAS3, NPR3, NPTX1, NR1D2, NR1I3, NR2F6, NRG1, NRG2, NRG3, NRXN1, NRXN3, NSD1, NSF, NSG2, NSUN4, NT5DC1, NTAN1, NTM, NUB1, NUCB2, NUCLEOLIN, NUDC, NUMB, NUP107, NUP160, NUP205, NUP210L, NUP98, NWD1, NXN, NXPH1, OAT, OBP2B, OCA2, OCIAD2, OCLN, OGDH, OLFM2, OLIG3, OPA3, OPCML, OPTC, OR10G6, OR10Q1, OR11H4, OR1F1, OR2B3, OR2G6, OR4C15, OR4N2, OR5AU1, OR6J1, OR6N1, OR9A2, ORAI2, OSBPL2, OSBPL5, PABPC1L, PABPN1, PAFAH1B2, PAG1, PAICS, PAK2, PAN2, PAPOLG, PARD6G, PARP16, PARP9, PBX1, PC, PCCA, PCCB, PCDH15, PCDH8, PCGF3, PCNX2, PDCD11, PDCD2L, PDCL2, PDE1A, PDE3A, PDE3B, PDE6G, PDE9A, PDIK1L, PERP, PEX12, PEX14, PGAP1, PGCKA1, PGLYRP2, PGM1, PHAF1, PHC3, PHF12, PHF21A, PHF21B, PHLDB3, PHRF1, PHTF2, PI4K2A, PI4KB, PIAS4, PIF1, PIGL, PIK3CB, PIKFYVE, PIM1, PIP4K2B, PITX2, PKD2L2, PKIB, PKP2, PLAC8, PLB1, PLCG2, PLCH1, PLCXD3, PLD4, PLEKHA4, PLEKHG5, PLIN2, PLIN3, PLPPR2, PLPPR4, PMIS2, PNMA8C, PNPLA7, POC1A, POC1B, POLD3, POLE, POLN, POLQ, POM121C, POR, POU6F2, PPARA, PPDPFL, PPEF2, PPFIA1, PPFIA2, PPFIBP2, PPM1E, PPM1F, PPM1H, PPM1L, PPP1R10, PPP1R12A, PPP1R17, PPP2R2B, PPP2R2C, PPP2R2D, PPP2R5A, PPP2R5C, PPP2R5D, PPT1, PRB2, PRB3, PRDM15, PRDM2, PRDX6, PRF1, PRIM2, PRKACA, PRKAG2, PRKAR1B, PRKAR2A, PRKCI, PRKDC, PRKG1, PRKN, PRMT6, PRMT9, PROCR, PRR12, PRR14L, PRR16, PRRC2B, PRUNE1, PRX, PSAT1, PSD3, PSMA1, PSMD13, PSME4, PSPC1, PTBP3, PTDSS2, PTGER4, PTGES3L-AARSD1, PTGIS, PTH2R, PTK7, PTP4A2, PTPN11, PTPN12, PTPN9, PTPRA, PTPRD, PTPRG, PTPRJ, PTPRN2, PTPRQ, PTPRR, PUS7, PWP1, PYCR1, PYGM, PYY, QRFP, QRICH1, QSOX2, QTGAL, QTRT1, R3HDM2, RAB11FIP3, RAB20, RAB22A, RAB3A, RAB44, RAB7A, RABEP1, RABEP2, RABGGTB, RABL6, RAD54L2, RAD9A, RADIL, RALGAPA1, RANBP10, RAP1A, RAPH1, RASA3, RASAL2, RASGRF2, RASSF3, RAVER2, RBBP6, RBL2, RBM24, RBM27, RBM34, RBM44, RBM47, RBM6, RBMS2, RBMS3, RBMX, RBP7, RBPJ, RBX1, RC3H2, RCBTB1, RCC1L, RCC2, RCN2, RCOR1, RCOR3, RDX, RELA, RELB, RELL1, RFTN2, RGPD2, RGPD5, RGS21, RGS6, RGS7, RGSL1, RHBDD1, RHBDL3, RHOD, RHPN2, RILPL2, RIMS1, RIN3, RINT1, RIPOR1, RLF, RMI1, RMND1, RNF10, RNF13, RNF144B, RNF150, RNF151, RNF17, RNF220, RNF24, RNF25, RNF38, RNF41, ROBO2, ROCK1, ROCK2, ROPN1L, ROR2, RPGRIP1, RPH3A, RPIA, RPL3, RPL5, RPL7L1, RPN1, RPP40, RPS26, RPS6KA1, RPS6KC1, RPSA, RRAGC, RRAGD, RREB1, RSPH10B, RSRP1, RTF1, RUFY2, RUMY1, RUNX2, RYR2, SACS, SAMHD1, SASH1, SAXO2, SAYSD1, SBF2, SBSN, SCAI, SCEL, SCN2A, SCN9A, SCYL1, SDC2, SDCCAG8, SDE2, SDHA, SDHC, SDK1, SEC14L1, SEC61A2, SEC63, SELENOV, SEMA3A, SENP2, SENP5, SENP7, SEPTIN14, SERF1A, SERF1B, SETDB1, SFMBT1, SFSWAP, SGCG, SGCZ, SGK3, SGSM2, SGSM3, SH2D3A, SH3BP2, SH3BP5L, SH3D19, SH3GL1, SHE, SHLD1, SHLD2, SHMT1, SIAH1, SIK1, SIMC1, SIPA1L2, SIPA1L3, SIRT4, SKI, SLA2, SLC12A3, SLC14A2, SLC16A3, SLC22A12, SLC22A31, SLC22A9, SLC25A13, SLC25A16, SLC25A19, SLC25A26, SLC25A3, SLC25A33, SLC25A42, SLC27A6, SLC2A13, SLC2A9, SLC30A8, SLC35D2, SLC35D4, SLC35E3, SLC35E4, SLC35F2, SLC35G2, SLC37A1, SLC37A3, SLC39A14, SLC39A9, SLC43A2, SLC44A3, SLC45A1, SLC47A1, SLC4A10, SLC4A4, SLC4A5, SLC4A8, SLC4A9, SLC52A1, SLC66A2, SLC6A5, SLC7A1, SLC8A2, SLC9A1, SLCO1B3, SLCO1C1, SLITRK1, SMARCA4, SMARCB1, SMARCC2, SMC2, SMG6, SMG7, SMIM14, SMIM26, SMO, SMOC2, SMOX, SNAI1, SNAPC3, SND1, SNRPD2, SNTG1, SNW1, SNX11, SNX27, SNX8, SORBS1, SORBS2, SORCS1, SORCS3, SORT1, SP1, SP7, SPACDR, SPAG16, SPAG9, SPAST, SPATA21, SPATA3, SPATA31A1, SPATA31A7, SPATA31D3, SPATC1L, SPATS2, SPDYA, SPDYE21, SPDYE3, SPIDR, SPINDOC, SPINK5, SPIRE1, SPMAP2, SPMIP2, SPMIP7, SPOP, SPPL2A, SPRED2, SPRR2E, SPSB2, SPTBN2, SPTSSA, SPTY2D1, SRBD1, SREBF1, SRGAP2B, SRP54, SRPK2, SRR, SRRM3, SRSF1, SSC4D, SSTR2, ST14, ST7L, STAG1, STARD9, STAU2, STIM1, STK31, STK33, STOX1, STOX2, STRBP, STT3A, STX12, STX16, STXBP1, SUFU, SULT2B1, SUMO1, SUSD6, SUV39H2, SUZ12, SVOPL, SYNPR, SYT14, SYTL3, TACC2, TAF13, TAF4, TANGO6, TAOK1, TAOK3, TARDBP, TARM1, TARS2, TARS3, TASOR, TATDN1, TBC1D22A, TBC1D32, TBC1D5, TBC1D8, TBL1XR1, TCAF1, TCF25, TCF7L2, TCFL5, TDO2, TDRD5, TEAD1, TECPR2, TECRL, TEKT5, TENT2, TENT4B, TERB1, TEX19, TFRC, TGFB1, THAP1, THOC1, THSD4, TIGD3, TIMELESS, TIMM17A, TIMM44, TIPRL, TJP1, TJP3, TKT, TLCD4, TLK1, TLR5, TMC6, TMC7, TMCO4, TMED10, TMED6, TMEM117, TMEM120B, TMEM121, TMEM123, TMEM135, TMEM143, TMEM150B, TMEM222, TMEM229B, TMEM248, TMEM26, TMEM41B, TMEM44, TMEM52B, TMEM54, TMEM87B, TMEM91, TMEM94, TMPO, TMPRSS9, TMTC1, TNFRSF6B, TNFRSF8, TNIK, TNPO1, TNRC18, TNS3, TOLLIP, TOM1, TOMM6, TOP1MT, TOP3A, TOR1B, TP53INP1, TPRG1, TPST2, TRAF3, TRAFD1, TRAPPC10, TRAPPC11, TRAPPC9, TRIB1, TRIM24, TRIM42, TRIM44, TRIM48, TRIM75, TRIM8, TRIM9, TRIO, TRMT61B, TRPM1, TRPM2, TRPM3, TRPM4, TRPM7, TRPV3, TRRAP, TSGA10, TSHZ2, TSLIG1, TSPAN17, TTBK2, TTC27, TTC28, TTC9C, TTLL1, TTN, TTYH1, TUBA1C, TUBD1, TUBGCP3, TULP3, TULP4, TVP23A, TWF1, TWIST2, TXNDC16, TXNIP, TXNRD1, TYMS, UAP1, UBA2, UBAP1, UBAP2, UBASH3B, UBE2H, UBE2K, UBE2N, UBE2S, UBE2T, UBE4B, UBQLN1, UBXN2A, UBXN4, UIMC1, ULK4, UNC13A, UNC13C, UNK, UPP1, UQCC1, UQCR11, URGCP, URM1, USH2A, USO1, USP13, USP4, USP44, USP45, USP54, USP8, UST, UTF1, UTP6, VAMP2, VARS1, VAV1, VCF1, VCL, VEPH1, VIPAS39, VMP1, VPREB3, VPS11, VPS13D, VPS35, VPS37D, VPS53, VPS72, VPS8, VRK2, VTA1, VTI1B, WASHC2C, WBP1L, WBP2NL, WDFY1, WDFY3, WDPCP, WDR35, WDR36, WDR43, WDR47, WDR49, WDR87, WEE1, WFDC11, WNT16, WRAP53, WSCD1, XRCC2, XRN1, XXYLT1, YAP1, YBX2, YEATS2, YES1, YIPF4, YY1, ZACN, ZAN, ZBED5, ZBP1, ZBTB14, ZBTB16, ZBTB17, ZBTB45, ZBTB46, ZBTB7A, ZBTB9, ZC3H14, ZC3H15, ZC3H4, ZC3H7A, ZC3HC1, ZDHHC5, ZFAND2A, ZFAND5, ZFP14, ZFP3, ZFP36L2, ZHX2, ZIM3, ZMYM2, ZNF100, ZNF136, ZNF16, ZNF212, ZNF217, ZNF227, ZNF257, ZNF260, ZNF286A, ZNF316, ZNF317, ZNF331, ZNF33A, ZNF365, ZNF383, ZNF385B, ZNF385D, ZNF395, ZNF407, ZNF414, ZNF429, ZNF43, ZNF430, ZNF431, ZNF44, ZNF443, ZNF454, ZNF479, ZNF486, ZNF492, ZNF496, ZNF532, ZNF540, ZNF549, ZNF554, ZNF566, ZNF57, ZNF570, ZNF574, ZNF586, ZNF605, ZNF610, ZNF626, ZNF667, ZNF669, ZNF681, ZNF684, ZNF714, ZNF730, ZNF738, ZNF763, ZNF77, ZNF786, ZNF789, ZNF80, ZNF804A, ZNF814, ZNF827, ZNF850, ZNF875, ZNF99, ZRANB3, ZSWIM7, ZWINT, ZZEF1
Column: mmc4.xlsx-LeansT1_open-Gene
Caption: in ATAC profiles of monocytes from T1 to T3 in lean subjects (Figure 5A, **Table S3**)  Table S3. Differentially accessible regions with pregnancy, related to Figure 5

Paper: PMC8233196 (part 5 of 5)
